Paper: PMC4276282
Source: Rummagene, which extracts columns of genes from supplementary tables. Genes are given as human symbols even where the study used another organism, and not in the table's order.

Column: ECAM2014-213782.nxml--Target_gene
Genes (5): BCL11A DNMT1 EPB41 SPTA1 SPTB
